Paper: PMC9514218
Gene lists read by software from the paper's tables and supplementary files (Rummagene). Names were converted to human gene symbols, whatever the organism studied; row order is not kept.

Column: PRO-31-e4437.nxml--Classification
Caption: affinity; Type 2, contains G‐bend and displays high affinity (a permanent interaction); and Type **3**  Classification of SURP1 domains in humansType 1a aSFSWAPCHERPSR140SF4SFRS14SF3A1Type 3
Genes (6): CHERP SF3A1 SFSWAP SUGP1 SUGP2 U2SURP
